Paper: PMC11058782 (part 2 of 2)
Source: Rummagene, which extracts columns of genes from supplementary tables. Genes are given as human symbols even where the study used another organism, and not in the table's order.

Column: 41467_2024_47985_MOESM6_ESM.xlsx-GL261_NesHI-gene_ID; 41467_2024_47985_MOESM6_ESM.xlsx-NesHI_and_CL3_signatures-Unnamed_4
Genes (912): AAK1, ABCA2, ABCB4, ABCC2, ABCC4, ABCD1, ABI3BP, ABL2, ACACA, ACAP2, ACE, ACKR3, ACOD1, ADAMTS4, ADAMTS5, ADAMTSL5, ADGRG1, ADGRG6, ADGRL1, ADGRL3, ADGRV1, ADH1A, ADH7, AFF1, AFF2, AFF4, AGO3, AHCTF1, AHNAK, AHNAK2, AHR, AKAP11, AKAP12, AKAP13, AKAP6, AKAP9, ALDH3A1, ALMS1, AMN1, AMOT, AMOTL2, AMPD3, ANGPT1, ANGPTL2, ANK2, ANKHD1, ANKRD11, ANKRD12, ANKRD17, ANKRD44, ANKRD50, ANLN, ANPEP, APOBR, APOD, AQP3, ARAP2, ARFGEF1, ARFGEF2, ARHGAP11A, ARHGAP22, ARHGAP32, ARHGAP6, ARHGEF12, ARHGEF19, ARHGEF26, ARHGEF28, ARID1A, ARID1B, ARID2, ARL4D, ARL6IP1, ARMC2, ARMC3, ASCC3, ASH1L, ASPM, ASPNAT, ASTN2, ASXL3, ATF3, ATF7IP, ATG2B, ATM, ATOSA, ATP11A, ATP13A4, ATP1A3, ATP6AP2, ATP7A, ATRN, ATRX, ATXN1, AVIL, BACH2, BAHCC1, BASP1, BAZ1B, BAZ2B, BDP1, BHLHE40, BICD1, BICRAL, BMF, BOD1L1, BRAF, BRCA2, BRWD1, BTAF1, BTBD16, BTBD7, BTC, BTG1, C1QTNF1, C2CD3, C4B, CACNA1D, CACNA2D2, CAMK1D, CAMK2A, CAMK2D, CAPN6, CASK, CASTOR2, CCDC141, CCDC15, CCDC6, CCDC88A, CCL2, CCL25, CCL5, CCNB1, CCNG2, CCNT1, CCSER1, CD200, CD24, CD274, CD47, CD68, CD74, CDC25B, CDC42BPA, CDH6, CDK5RAP2, CDK6, CDKL5, CDS2, CDSN, CEACAM1, CELSR1, CELSR2, CEMIP2, CENPE, CENPF, CEP192, CEP350, CERK, CERS6, CFLAR, CGREF1, CHCHD10, CHD2, CHD3, CHD4, CHD5, CHD6, CHD7, CHD8, CHD9, CHDH, CHIT1, CHML, CHST5, CIT, CKAP2L, CKAP5, CLASP1, CLCF1, CLOCK, CNGB1, CNOT1, CNTFR, COCH, COL12A1, COL20A1, COL27A1, COL6A1, COL6A2, COL6A3, COL7A1, CPD, CPE, CPEB2, CPEB4, CRAMP1, CREBBP, CREBRF, CRTC3, CRYAB, CSF1, CSPG4, CTHRC1, CTNS, CTSB, CTSF, CTSL, CUBN, CXADR, CXCL10, CYLD, CYP1A1, CYP1B1, DACH1, DCHS1, DCLK1, DCLRE1C, DCN, DDHD1, DDIT4L, DDX60, DENND5B, DEPDC1B, DGKH, DIAPH2, DIP2B, DISC1, DISP2, DLGAP5, DLL1, DMTN, DMXL2, DNAJC13, DNASE2, DNHD1, DNM1, DNMT3A, DOCK10, DOCK3, DOCK7, DST, DSTYK, DTNA, DTX3L, DUSP16, DUSP4, DYNC1H1, DYNC2H1, E2F3, EBF4, EBI3, EDA2R, EEIG1, EFHD1, EFR3B, ELF1, ELF4, EMILIN2, EMP1, ENPP2, EP400, EPB41L4B, EPB42, EPG5, EPHA2, EPS8L2, ERBB3, ERBIN, ERC1, ERN1, ESPL1, FABP4, FAM120AOS, FAM120C, FAM131B, FAM13A, FAM171A1, FARP2, FAT1, FBLN7, FBN1, FBXL16, FBXO32, FCHO2, FGD4, FGD6, FGFR1, FIGN, FLNA, FLNB, FLRT2, FNBP1L, FNDC3B, FNIP1, FOXC2, FOXN3, FOXO3, FRK, FRY, FRYL, FSD1L, FSTL1, FUCA2, FZD3, FZD7, GAB2, GALM, GALNT11, GAN, GAS2L3, GAS7, GBP2, GBP5, GFRA1, GHR, GLA, GLG1, GLI3, GNAO1, GOLGA4, GOLGB1, GPAT3, GPC6, GPLD1, GPR137C, GPR149, GPR173, GPRASP1, GRAMD1B, GREB1, GRIK2, GRIK3, GRN, GSE1, GSK3B, H1-2, H2BC21, HAL, HAUS6, HBP1, HCFC1, HDAC4, HECTD1, HECTD2, HECTD4, HEG1, HELZ, HERC1, HERC2, HES1, HEY1, HIF3A, HIPK1, HIVEP1, HMBOX1, HMCN1, HMCN2, HMGCLL1, HMOX1, HSPA1A, HSPA4L, HSPG2, HTT, HYCC1, ICAM1, ICE1, ID3, IER3, IER5, IFT172, IGF1R, IGFBP6, IGSF10, IGSF11, IGSF3, IL11, IL15, IL17RB, IL4R, IL6ST, INHBA, INO80D, INSM1, INSR, IQGAP3, IRS1, ITGA2, ITPK1, ITPR1, ITPR2, ITPR3, JAG1, JAM2, JMJD1C, JMY, JUNB, KAT6A, KAT6B, KCNH2, KCNH6, KCNH7, KCNJ10, KCNN1, KDM5A, KDM7A, KIDINS220, KIF11, KIF13B, KIF14, KIF18B, KIF1A, KIF1B, KIF4A, KIF5A, KIRREL1, KLF4, KLF9, KLHL24, KMT2A, KMT2B, KMT2C, KMT2D, KNL1, KNTC1, KRT8, KY, LAMA5, LAMB1, LAMB2, LAMC2, LATS1, LAYN, LCOR, LFNG, LIF, LIFR, LMO7, LMTK2, LOXL4, LRBA, LRIG1, LRP1, LRP4, LRP6, LRRC15, LRRC58, LRRK2, LSP1, LURAP1L, LXN, LY6S, MACF1, MAF, MAGED1, MAML2, MAML3, MAN2A1, MANBA, MAP1A, MAP3K2, MARF1, MAST4, MASTL, MATN2, MBP, MDC1, MDN1, MECP2, MED1, MED13L, MED23, MEGF10, MEGF8, MEGF9, MELTF, MET, MGST1, MIB1, MICAL3, MINDY2, MKI67, MLXIP, MMP10, MMP11, MMP13, MNDA, MOB3B, MOBP, MOCOS, MOGAT1, MOSPD1, MR1, MROH1, MRTFB, MSANTD1, MSTN, MTCL1, MTCL2, MTOR, MTR, MTTP, MTURN, MUC19, MUC5AC, MYCBP2, MYLK2, MYO10, MYO1B, MYO1E, MYO5A, MYO6, MYO9A, MYOF, MYRF, N4BP2, NALCN, NAV2, NAV3, NCAM1, NCOA1, NCOA2, NCOA6, NCOA7, NCOR1, NCOR2, NDNF, NDRG4, NEB, NEDD9, NEMP1, NEO1, NETO1, NFIB, NFKB2, NFKBIA, NGFR, NHLRC3, NHS, NIBAN1, NKX3-2, NLGN3, NLRC5, NMNAT2, NOS1, NOTCH1, NOTCH2, NOVA2, NPC1, NPPB, NPPC, NPTX1, NR4A1, NR4A3, NREP, NRIP1, NSD3, NT5E, NUAK1, NUP155, NUP210L, NUP214, NUPR1, NUSAP1, NYAP2, NYNRIN, ODC1, ONECUT2, OPLAH, OSBP2, OSBPL8, OSM, OTOGL, P2RY6, P4HA3, PAK3, PALLD, PAPLN, PARP14, PARP4, PARPBP, PBRM1, PCDH1, PCDH10, PCDH15, PCDH17, PCDH7, PCDH9, PCDHB15, PCDHB16, PCDHGA1, PCDHGA3, PCDHGC4, PCDHGC5, PCF11, PCMTD1, PCNT, PCNX1, PDE10A, PDE4DIP, PDE8A, PDGFC, PDGFRA, PDLIM2, PDPK1, PDZRN3, PEG10, PEG3, PER3, PGAP1, PGBD5, PGF, PHACTR1, PHC3, PHLDB1, PIEZO2, PIK3C2A, PKD1, PKD1L1, PLA2G4A, PLAGL1, PLCXD3, PLEC, PLEKHA6, PLEKHG1, PLEKHM3, PLOD2, PLSCR4, PLTP, PLXNA1, PLXNA2, PLXNB1, PLXNB3, POLD4, POLR2A, POU2F1, PPFIA2, PPFIBP2, PPL, PPM1L, PPP1R10, PPP1R3C, PPP1R9A, PRC1, PRDM1, PRDM2, PRKCA, PRKDC, PROX1, PRPF8, PRR11, PRR12, PRR14L, PRRC2B, PRRG2, PRRG4, PRSS12, PRUNE2, PSAP, PSD2, PSD3, PTCH1, PTGES, PTGFRN, PTPN13, PTPN14, PTPRF, PTPRN, PURB, QPCT, RALGAPA1, RALGAPA2, RALGAPB, RANBP2, RASA4, RASAL2, RASSF4, RASSF8, RC3H1, RC3H2, RDH10, RELN, RERE, RFX7, RGMA, RGS2, RHOB, RHOU, RHOV, RHPN2, RICTOR, RIN2, RLF, RND3, RNF182, RNF213, RNF24, RORA, RRAGD, RREB1, RSAD2, RSF1, RSPO3, RTL9, RUNDC3A, RUSC2, S100A8, S1PR1, SAMD11, SAMD5, SAMD8, SASH1, SAT1, SBNO1, SCAI, SCAMP1, SCN2A, SEC16A, SEMA5A, SEMA6A, SEPTIN1, SERINC2, SERPINE2, SESN3, SESTD1, SETD1B, SETD2, SGIP1, SGPL1, SH3PXD2A, SHANK3, SHISA7, SHPRH, SHROOM2, SHROOM4, SIPA1L3, SKIL, SLC14A1, SLC22A23, SLC22A4, SLC2A12, SLC2A13, SLC2A3, SLC37A2, SLC39A8, SLC5A3, SLC6A5, SLC7A11, SLFN5, SMCR8, SMG1, SON, SORT1, SPARCL1, SPG11, SPP1, SPRR1A, SPRY4, SPTAN1, SPTB, SPTBN1, SPTSSB, SQSTM1, SRCAP, SRGAP1, SRRM2, SSH1, ST3GAL2, ST8SIA1, STAB1, STARD9, STAT5A, STIL, STOM, STON2, STOX2, STRC, STX1B, STXBP5, SUN2, SYN1, SYNE1, SYNE2, SYNE3, SYNPO, SZT2, TACC1, TACC2, TAFA5, TAMALIN, TANC1, TANC2, TAOK1, TAPBPL, TASOR, TBC1D30, TBCK, TCN2, TCP11L1, TEAD4, TECTA, TENM3, TENM4, TEP1, TET2, TET3, TGFB1, THADA, THBS1, THOC2, THSD7A, TIAM1, TICRR, TIMP2, TIMP3, TJP1, TLN1, TMEFF2, TMEM116, TMEM119, TMEM131, TMEM140, TMEM182, TMEM267, TMEM35A, TMOD2, TMPRSS11B, TMPRSS11D, TNFAIP2, TNFAIP3, TNFRSF19, TNFRSF9, TNFSF10, TNKS, TNN, TNRC18, TNRC6B, TNRC6C, TNS4, TOP2A, TOX2, TPP1, TPR, TRIM2, TRIM56, TRIM67, TRIO, TRIP11, TRIP12, TRRAP, TSC22D1, TSPAN15, TTBK1, TTBK2, TTLL11, TTN, TUBA1A, TUBB3, TUBB4A, TULP4, TXNDC16, TXNIP, UBA6, UBD, UBR3, UBR4, UBR5, UGGT1, ULBP1, UNC5C, USF3, USP31, USP32, UTRN, VAMP1, VCAM1, VCAN, VMP1, VPS13B, VPS13C, VPS13D, VPS37B, VWA5A, VWF, WDFY3, WDR7, WIPI1, WNK3, WNT9A, WWC2, XPO4, XRN1, XYLT1, YLPM1, YPEL2, ZBTB10, ZBTB20, ZBTB37, ZC3H12B, ZC3HAV1, ZDHHC15, ZEB1, ZFAND2A, ZFC3H1, ZFHX3, ZFYVE1, ZFYVE26, ZHX2, ZKSCAN7, ZMIZ1, ZNF292, ZUP1, ZZEF1

Column: 41467_2024_47985_MOESM6_ESM.xlsx-NesHI_and_CL3_signatures-scRNA-seq
Genes (151): A2M, ACTA2, ACTN1, ADARB1, ADGRE5, ADGRL3, AHNAK, ATP2B1, ATP8B1, BCAM, C1QL1, CALD1, CALR, CAVIN1, CCN2, CD164, CD99, CDH11, CDKN1A, CDKN2B, CEMIP, CGNL1, CHPF, CNN3, COL11A1, COL6A1, COL6A2, CRIM1, CRIP2, CRYAB, CST3, CTDSPL, CXXC5, DAAM1, DACT3, DUSP1, EDIL3, EFHD1, EHD2, EMP3, ENAH, FABP3, FAT1, FCGRT, FGFR1, FN1, FNDC3B, FOXC2, GPC1, GPX3, GRN, GSN, GUCY1B1, HACD2, HAND2, HDAC9, HRC, HSPB1, HSPB3, IER5L, IGFBP2, IQGAP1, ITGA1, ITGA10, ITGA3, ITGB1, ITM2B, KANK2, LAMB2, LAPTM4A, LBH, LHFPL6, LIMCH1, LITAF, LMNA, LOX, LTBP1, MAF, MAGED2, MAP1B, MAP1LC3C, MAP3K20, MAP3K7CL, MEF2A, MEST, MFAP4, MFGE8, MRPS6, MT-ND4, MYH9, MYL6, MYLK, NCK2, NECTIN2, NES, NEXN, NPC2, NR3C1, NUAK1, NUCB2, OXR1, P4HB, PALLD, PAM, PBXIP1, PCP4, PDE4DIP, PDLIM1, PDLIM2, PDLIM7, PPIC, PRSS23, PTPRG, RAB13, RGS2, RGS3, RHOC, ROCK2, SAMD4A, SEPTIN11, SH3BGRL3, SLC40A1, SLC5A3, SMIM14, SOD3, SORCS2, SPARC, SPATS2L, SPRY2, SPTBN1, SRPX2, STK38L, TAGLN, TENT5A, TGFB1I1, TIMP1, TIMP3, TM4SF1, TMED9, TMEM47, TOB1, TPM1, TSC22D2, TWSG1, UNC5C, VCL, VIM, WWTR1, ZBTB20, ZFP36L1, ZNF106

Column: 41467_2024_47985_MOESM6_ESM.xlsx-NesHI_and_CL3_signatures-in_common_in_at_least_3_genesets; 41467_2024_47985_MOESM7_ESM.xlsx-Progression-free_survival-Unnamed_0; 41467_2024_47985_MOESM7_ESM.xlsx-Overall_survival-Unnamed_0; 41467_2024_47985_MOESM9_ESM.xlsx-VC-Resist-Gene
Genes (32): ATF3, BTG1, CDKN1A, CDKN2B, COL6A1, COL6A2, COL7A1, CRYAB, CTSB, DUSP4, EHD2, FGFR1, FSTL1, GAS7, GRN, LAMA5, LAMB2, MEST, MFGE8, MYO10, NIBAN1, NUPR1, SAMD4A, SAT1, SERPINE2, SPARC, SPTBN1, SQSTM1, TIMP1, TIMP2, TIMP3, UNC5C

Column: 41467_2024_47985_MOESM9_ESM.xlsx-VC-Resist-Gene_1
Genes (24): CDKN1A, COL6A1, COL6A2, COL7A1, CRYAB, CTSB, DUSP4, EHD2, FSTL1, GAS7, GRN, LAMA5, LAMB2, MEST, MFGE8, MYO10, NIBAN1, SAMD4A, SERPINE2, SPARC, SPTBN1, SQSTM1, TIMP2, TIMP3

Column: 41467_2024_47985_MOESM9_ESM.xlsx-VC-Resist-Gene_2
Genes (21): COL6A1, COL6A2, CRYAB, CTSB, FGFR1, FSTL1, GAS7, GRN, LAMA5, LAMB2, MEST, MFGE8, MYO10, NIBAN1, SAMD4A, SPARC, SPARCL1, SPTBN1, SQSTM1, TIMP2, TIMP3

Column: 41467_2024_47985_MOESM9_ESM.xlsx-VC-Resist-Gene_3
Genes (14): CDKN1A, COL6A1, CRYAB, CTSB, EHD2, GAS7, GRN, LAMA5, MFGE8, SAMD4A, SPARC, SPTBN1, SQSTM1, TIMP2

Column: 41467_2024_47985_MOESM9_ESM.xlsx-VC-Resist-Gene_4
Genes (15): CDKN1A, COL6A1, COL7A1, CRYAB, CTSB, EHD2, GAS7, GRN, MFGE8, SAMD4A, SPARC, SPARCL1, SPTBN1, SQSTM1, TIMP2

Column: 41467_2024_47985_MOESM9_ESM.xlsx-MES1-Gene
Genes (50): A2M, ACTN1, ANXA1, ANXA2, APOE, C1R, C1S, C3, CD44, CHI3L1, CLIC1, CLIC4, CTSB, EFEMP1, EMP1, EMP3, FN1, GFPT2, GJA1, GSN, IFITM3, IGFBP7, LGALS1, LGALS3, MGP, MGST1, MT1E, MT1X, MT2A, NAMPT, NNMT, NPC2, PLP2, PRDX6, RCAN1, S100A10, S100A11, S100A16, SERPINA3, SERPINE1, SERPING1, SOD2, SPP1, TAGLN2, TCIM, TIMP1, TNFRSF1A, TUBA1C, VIM, WWTR1

Column: 41467_2024_47985_MOESM9_ESM.xlsx-MES1-Gene_1
Genes (28): A2M, ACTN1, ANXA1, ANXA10, ANXA11, ANXA2, C1R, C3, CD44, CHI3L1, CLIC1, CLIC4, CTSB, FN1, GFPT2, GSN, LGALS1, MGP, MGST1, MT2A, NAMPT, NPC2, PRDX6, RCAN1, SOD2, TAGLN2, VIM, WWTR1

Column: 41467_2024_47985_MOESM9_ESM.xlsx-MES1-Gene_2
Genes (27): A2M, ACTN1, ANXA1, ANXA11, APOE, C1S, C3, C8orf48, CLIC1, CLIC4, CTSB, FN1, GSN, IFITM3, LGALS1, MGP, MGST1, NAMPT, NPC2, PRDX6, RCAN1, S100A11, SOD2, TAGLN2, TUBA1C, VIM, WWTR1

Column: 41467_2024_47985_MOESM9_ESM.xlsx-MES1-Gene_3; 41467_2024_47985_MOESM9_ESM.xlsx-MES1-Gene_4
Genes (21): ACTN1, ANXA1, ANXA11, C1S, C3, CD44, CLIC1, CLIC4, CTSB, FN1, GFPT2, GSN, LGALS1, NAMPT, NPC2, PRDX6, S100A11, SOD2, TAGLN2, TUBA1C, VIM

Column: 41467_2024_47985_MOESM9_ESM.xlsx-MES2-Gene
Genes (50): ADM, AKAP12, ANGPTL4, ANXA2, ASNS, ATF3, BNIP3, BNIP3L, CA9, CDKN1A, DDIT3, DNAJB9, EGLN3, ENO2, EPAS1, ERO1A, FTL, GBE1, GDF15, GOLT1B, HERPUD1, HILPDA, HSPA5, HSPA9, IGFBP3, INSIG2, LDHA, LGALS3, MT1X, NAMPT, NDRG1, NRN1, P4HA1, PFKP, PGK1, PLOD2, PPP1R15A, RPL21, SERTAD1, SLC2A1, SLC2A3, SLC39A14, SLC6A6, SQSTM1, TRAM1, TRIB3, UFM1, VIM, WARS1, XPOT

Column: 41467_2024_47985_MOESM9_ESM.xlsx-MES2-Gene_1
Genes (35): AKAP12, ANXA2, ASNS, ASNSD1, BNIP3, BNIP3L, CA9, CDKN1A, ENO2, FTL, GBE1, GOLT1B, HERPUD1, HSPA5, HSPA9, LDHA, NAMPT, NDRG1, P4HA1, PFKP, PGK1, PLOD2, PPP1R15A, RPL21, SLC2A1, SLC2A13, SLC39A14, SLC6A6, SQSTM1, TRAM1, UFM1, VIM, WARS1, WARS2, XPOT

Column: 41467_2024_47985_MOESM9_ESM.xlsx-MES2-Gene_2
Genes (29): AKAP12, ASNS, BNIP3, BNIP3L, ENO2, FTL, GBE1, GOLT1B, HSPA5, HSPA9, LDHA, NAMPT, NDRG1, P4HA1, PFKP, PGK1, PLOD2, RPL21, SLC2A1, SLC2A13, SLC39A14, SLC6A6, SQSTM1, TRAM1, UFM1, VIM, WARS1, WARS2, XPOT

Column: 41467_2024_47985_MOESM9_ESM.xlsx-MES2-Gene_3
Genes (27): AKAP12, ASNS, BNIP3, BNIP3L, CDKN1A, ENO2, FTL, GBE1, GOLT1B, HSPA5, HSPA9, LDHA, NAMPT, P4HA1, PFKP, PGK1, PLOD2, RPL21, SLC2A1, SLC6A6, SQSTM1, TRAM1, UFM1, VIM, WARS1, WARS2, XPOT

Column: 41467_2024_47985_MOESM9_ESM.xlsx-MES2-Gene_4
Genes (24): AKAP12, ASNS, BNIP3L, CDKN1A, ENO2, GBE1, HSPA5, HSPA9, LDHA, NAMPT, P4HA1, PFKP, PGK1, PLOD2, RPL21, SLC2A1, SLC6A6, SQSTM1, TRAM1, UFM1, VIM, WARS1, WARS2, XPOT

Column: 41467_2024_47985_MOESM9_ESM.xlsx-OPC-Gene
Genes (49): ALCAM, APOD, BCAN, BCAS1, CA10, CADM2, CNP, CNTN1, DBI, EPB41L2, FABP5, FGF12, FIBIN, FXYD6, GPM6B, GPR17, GPR37L1, LHFPL3, LIMA1, LMF1, NEU4, NKAIN4, NLGN3, OLIG1, OMG, P2RX7, PACC1, PCDHGC3, PGRMC1, PHYHIPL, PLAAT1, PLLP, PLP1, PLPPR1, PMP2, PSAT1, PTPRZ1, RAB31, RNF13, RTKN, SCD5, SCRG1, SERINC5, SIRT2, THY1, TNR, TNS3, TTYH1, VCAN

Column: 41467_2024_47985_MOESM9_ESM.xlsx-OPC-Gene_1
Genes (46): ALCAM, APOD, BCAN, BCAS1, CADM2, CNP, CNPY2, CNPY3, CNPY4, CNTN1, DBI, EPB41L2, FGF12, FXYD6, GPM6B, GPR17, GPR174, GPR179, LIMA1, LMF1, NEU4, NLGN3, OLIG1, OMG, P2RX7, PACC1, PCDHGC3, PGRMC1, PHYHIPL, PLP1, PMP2, PSAT1, PTPRZ1, RAB31, RNF13, RTKN, SCD5, SCRG1, SIRT2, THY1, TNRC6A, TNRC6B, TNRC6C, TNS3, TTYH1, VCAN

Column: 41467_2024_47985_MOESM9_ESM.xlsx-OPC-Gene_2
Genes (44): ALCAM, APOD, BCAN, BCAS1, CADM2, CNP, CNPY1, CNPY2, CNPY3, CNPY4, CNTN1, DBI, EPB41L2, FGF12, GPM6B, GPR17, LIMA1, LMF1, NLGN3, OMG, P2RX7, PACC1, PCDHGC3, PGRMC1, PHYHIPL, PLP1, PMP2, PSAT1, PTPRZ1, RAB31, RNF13, RNF130, RNF138, RTKN, SCD5, SCRG1, SIRT2, THY1, TNRC6A, TNRC6B, TNRC6C, TNS3, TTYH1, VCAN

Column: 41467_2024_47985_MOESM9_ESM.xlsx-OPC-Gene_3
Genes (23): BCAN, BCAS1, CNP, CNPY2, CNPY3, CNPY4, CNTN1, DBI, EPB41L2, GPM6B, LIMA1, LMF1, OLIG1, PACC1, PGRMC1, PLP1, PSAT1, PTPRZ1, RAB31, RTKN, SIRT2, TNRC6B, TNS3

Column: 41467_2024_47985_MOESM9_ESM.xlsx-OPC-Gene_4
Genes (24): APOD, BCAN, BCAS1, CNP, CNPY2, CNPY3, CNPY4, CNTN1, DBI, EPB41L2, GPM6B, LIMA1, LMF1, OLIG1, PACC1, PGRMC1, PLP1, PSAT1, PTPRZ1, RAB31, RTKN, SIRT2, TNRC6B, TNS3

Column: 41467_2024_47985_MOESM9_ESM.xlsx-AC-Gene
Genes (39): AGT, ANXA5, AQP4, ATP1A2, ATP1B2, BCAN, CLU, CST3, DBI, EDNRB, F3, FABP7, GATM, GFAP, GPM6B, HEPN1, HEY1, HOPX, MLC1, MT3, NDRG2, PCDHGC3, PLPP3, PLTP, PMP2, PMP22, PON2, PRCP, PTPRZ1, RAB31, RAMP1, S100A16, S100B, SLC1A3, SPARC, SPARCL1, TMT1B, TSPAN7, TTYH1

Column: 41467_2024_47985_MOESM9_ESM.xlsx-AC-Gene_1
Genes (24): ANXA5, ATP1A2, ATP1B2, BCAN, CLUH, CST3, DBI, FABP7, GATM, GPM6B, MT3, NDRG2, PCDHGC3, PMP2, PON2, PRCP, PTPRZ1, RAB31, S100B, SLC1A3, SPARC, TMT1B, TSPAN7, TTYH1

Column: 41467_2024_47985_MOESM9_ESM.xlsx-AC-Gene_2
Genes (26): ANXA5, ATP1A2, ATP1B2, BCAN, CLU, CLUH, CST3, DBI, FABP7, GATM, GFAP, GPM6B, NDRG2, PCDHGC3, PMP2, PON2, PRCP, PTPRZ1, RAB31, S100B, SLC1A3, SPARC, SPARCL1, TMT1B, TSPAN7, TTYH1

Column: 41467_2024_47985_MOESM9_ESM.xlsx-AC-Gene_3
Genes (17): ANXA5, ATP1A2, BCAN, CLU, CLUH, DBI, F3, FABP7, GATM, GPM6B, PON2, PRCP, PTPRZ1, RAB31, S100B, SLC1A3, SPARC

Column: 41467_2024_47985_MOESM9_ESM.xlsx-AC-Gene_4
Genes (18): ANXA5, BCAN, CLU, CLUH, DBI, F3, FABP7, GATM, GFAP, GPM6B, PON2, PRCP, PTPRZ1, RAB31, S100B, SLC1A3, SPARC, SPARCL1

Column: 41467_2024_47985_MOESM9_ESM.xlsx-NPC1-Gene
Genes (50): ABAT, ADGRG1, AMOTL2, ASCL1, BCAN, BEX1, BTG2, CD24, CHD7, DBN1, DCX, DLL1, DLL3, ELAVL4, ELMO1, ETV1, FXYD6, GLCCI1, GRIK2, HES6, HIP1, JPT1, LMF1, LRRN1, MAP2, MARCKSL1, MEST, MLLT11, MYT1, NEU4, NPPA, NXPH1, OLIG1, PCBP4, PFN2, PTPRS, SCG3, SERINC5, SEZ6, SEZ6L, SHD, SOX11, SOX4, STMN1, TAGLN3, TCF12, TNR, TSPAN13, TUBA1A, TUBB3

Column: 41467_2024_47985_MOESM9_ESM.xlsx-NPC1-Gene_1
Genes (36): ABAT, ADGRG1, AMOTL2, ASCL1, BCAN, CHD7, DBN1, DCX, DCXR, ELMO1, FXYD6, GLCCI1, GRIK2, HIP1, HIP1R, JPT1, LMF1, LRRN1, MAP2, MARCKSL1, MEST, MLLT11, MYT1, NEU4, OLIG1, PCBP4, PFN2, SEZ6L, SOX11, SOX4, STMN1, TAGLN3, TCF12, TNRC6A, TSPAN13, TUBB3

Column: 41467_2024_47985_MOESM9_ESM.xlsx-NPC1-Gene_2
Genes (30): ABAT, AMOTL2, BCAN, CHD7, DBN1, DCX, DCXR, ELMO1, GLCCI1, GRIK2, HIP1, HIP1R, JPT1, LMF1, LRRN1, MAP2, MARCKSL1, MEST, MLLT11, MYT1L, PCBP4, PFN2, PTPRS, SEZ6, SOX4, STMN1, TCF12, TNRC6A, TSPAN13, TUBB3

Column: 41467_2024_47985_MOESM9_ESM.xlsx-NPC1-Gene_3
Genes (19): ABAT, BCAN, CHD7, DBN1, HIP1, JPT1, LMF1, MAP2, MARCKSL1, MLLT11, OLIG1, PCBP4, PFN2, PTPRS, SEZ6L, STMN1, TCF12, TSPAN13, TUBB3

Column: 41467_2024_47985_MOESM9_ESM.xlsx-NPC1-Gene_4
Genes (22): ABAT, AMOTL2, BCAN, CHD7, DBN1, ELMO1, HIP1, HIP1R, JPT1, LMF1, LRRN1, MAP2, MARCKSL1, MLLT11, OLIG1, PCBP4, PFN2, SEZ6L, STMN1, TCF12, TSPAN13, TUBB3

Column: 41467_2024_47985_MOESM9_ESM.xlsx-NPC2-Gene
Genes (46): ATP1B1, BLCAP, CD200, CD24, CEP170, CRABP1, DBN1, DCX, DDAH2, DLX5, DPYSL3, DPYSL5, DYNC1I1, ELAVL4, ENO2, FNBP1L, GNG3, IGFBPL1, JPT1, KIF5A, KIF5C, LBH, MAP1B, MLLT11, NDRG4, NFIB, NFIX, NREP, NSG1, NSG2, PAK3, PKIA, RBFOX2, RND3, SEPTIN3, SNAP25, SOX11, SOX4, STMN1, STMN2, STMN4, TAGLN3, TCF4, TUBB2A, TUBB3, UCHL1

Column: 41467_2024_47985_MOESM9_ESM.xlsx-NPC2-Gene_1
Genes (30): ATP1B1, CD200, CEP170, CRABP1, DBN1, DCX, DCXR, DPYSL3, DPYSL5, DYNC1I1, ENO2, JPT1, KIF5A, KIF5C, MAP1B, MLLT11, NDRG4, NFIB, NFIX, RBFOX2, SNAP25, SOX11, SOX4, STMN1, STMN2, TAGLN3, TCF4, TUBB2A, TUBB3, UCHL1

Column: 41467_2024_47985_MOESM9_ESM.xlsx-NPC2-Gene_2
Genes (25): ATP1B1, CD200, CEP170, CRABP1, DBN1, DCX, DCXR, DDAH2, DPYSL3, DPYSL5, DYNC1I1, ENO2, FNBP1L, JPT1, KIF5C, MAP1B, MLLT11, NFIB, RBFOX2, SOX4, STMN1, TCF4, TUBB2A, TUBB3, UCHL1

Column: 41467_2024_47985_MOESM9_ESM.xlsx-NPC2-Gene_3
Genes (16): CD200, CEP170, DBN1, DPYSL3, ENO2, JPT1, MAP1B, MLLT11, NFIB, RBFOX2, STMN1, STMN2, TCF4, TUBB2A, TUBB3, UCHL1

Column: 41467_2024_47985_MOESM9_ESM.xlsx-NPC2-Gene_4
Genes (15): CEP170, DBN1, DPYSL3, ENO2, JPT1, KIF5C, MAP1B, MLLT11, NFIB, RBFOX2, STMN1, TCF4, TUBB2A, TUBB3, UCHL1

Column: 41467_2024_47985_MOESM10_ESM.xlsx-MGG4_-_IPA_upstream_TFs-Upstream_Regulators
Genes (677): AATF, ACTN4, AFF4, ALYREF, APBB1, ARID1A, ARID1B, ARID2, ARID5B, ARNT, ARNT2, ARRB1, ASCL1, ASCL2, ASXL1, ATF1, ATF2, ATF3, ATF4, ATF5, ATF6, ATF6B, ATF7, ATN1, ATXN1, BACH1, BARHL2, BARX2, BATF2, BCL11A, BCL3, BCL6, BCL6B, BCLAF1, BCOR, BHLHA15, BHLHE40, BMAL1, BMI1, BRCA1, BRCA2, BRD7, BTG2, CALR, CARF, CARHSP1, CARM1, CBFA2T3, CBL, CBX2, CBX3, CBX5, CCAR1, CCND1, CCNE1, CDKN2A, CDX2, CEBPA, CEBPB, CEBPD, CEP290, CERS2, CGGBP1, CIC, CITED1, CITED2, CITED4, CLOCK, CNOT7, COPS5, CREB1, CREB3, CREB3L1, CREBBP, CREBZF, CREM, CRTC1, CTCF, CTNNB1, CUX1, CUX2, CXXC1, DACH1, DAXX, DDIT3, DDX20, DEK, DLX1, DLX2, DLX5, DLX6, DMTF1, DNAJB6, DNMT3L, DRAP1, DTX1, E2F1, E2F2, E2F3, E2F4, E2F5, E2F6, E2F7, E2F8, EAF1, EAF2, EBF4, ECD, ECSIT, EED, EGR1, EGR2, EGR3, EHF, EHMT1, EHMT2, ELF3, ELF4, ELK1, ELK3, ELK4, ELL, ELL2, ELOA, EN1, EN2, EOMES, EP300, EPAS1, ERG, ESRRA, ESRRB, ETS1, ETS2, ETV1, ETV4, ETV5, EZH2, FERD3L, FEV, FHL2, FLI1, FOS, FOSB, FOSL1, FOSL2, FOXA1, FOXA2, FOXC1, FOXC2, FOXD3, FOXF1, FOXF2, FOXG1, FOXK2, FOXL2, FOXM1, FOXO1, FOXO3, FOXO4, FOXO6, FOXP3, FOXQ1, FUBP3, FUS, GABPA, GABPB1, GATA1, GATA3, GATA4, GATA6, GFI1, GLI1, GLI2, GLI3, GLIS2, GMNN, GON4L, GPBP1, GPS2, GRHL2, GSC, GTF2H4, GTF2I, H2AX, HAND2, HBP1, HDAC1, HDAC10, HDAC2, HDAC3, HDAC4, HDAC5, HDAC6, HDAC7, HDAC8, HES1, HES5, HES7, HEXIM1, HEY1, HEY2, HHEX, HIC1, HIF1A, HIF3A, HIVEP2, HLX, HMG20B, HMGA1, HMGB1, HMGB2, HMGN1, HNF1B, HNF4A, HNRNPD, HOXA10, HOXA11, HOXA13, HOXA3, HOXA4, HOXA5, HOXA9, HOXB13, HOXB4, HOXB5, HOXB8, HOXC6, HOXC8, HOXC9, HOXD10, HOXD3, HSF1, HSF2, HSF4, HTATIP2, HTT, HUWE1, ID1, ID2, ID3, ID4, IFI16, IKZF1, IKZF3, ILF2, ILF3, ING1, ING2, ING4, IRF1, IRF2, IRF2BP1, IRF3, IRF4, IRF5, IRF6, IRF7, IRF8, IRF9, ISL1, JADE1, JARID2, JUN, JUNB, JUND, KAT2B, KAT5, KCNIP3, KDM3A, KDM5A, KDM5B, KIDINS220, KLF1, KLF10, KLF11, KLF14, KLF15, KLF17, KLF2, KLF3, KLF4, KLF5, KLF6, KLF7, KMT2A, KMT2D, L3MBTL2, LBX1, LDB1, LEF1, LHX1, LMO2, LPXN, LYL1, MAF, MAFB, MAFG, MAFK, MAGED1, MAML1, MAX, MAZ, MBD2, MDM2, MDM4, MECOM, MECP2, MED1, MED12, MED13, MED14, MED15, MED16, MED30, MED4, MED6, MEF2A, MEF2C, MEF2D, MEIS1, MEIS2, MEN1, MEOX1, MEOX2, MESP1, MESP2, MITF, MKX, MLIP, MLX, MLXIP, MLXIPL, MNT, MRTFA, MRTFB, MSC, MSX2, MTA1, MTA2, MTA3, MTDH, MTPN, MXD1, MXD3, MXI1, MYB, MYBL2, MYC, MYCBP, MYCL, MYCN, MYF5, MYF6, MYOCD, MYOD1, MYOG, MYRF, MZF1, NAB2, NACC2, NANOG, NAT8, NCOA1, NCOA2, NCOA3, NCOA4, NCOA6, NCOR1, NCOR2, NDN, NEUROD1, NEUROD2, NEUROD6, NEUROG1, NEUROG2, NEUROG3, NFAT5, NFATC1, NFATC2, NFATC4, NFE2L1, NFE2L2, NFE2L3, NFIC, NFIX, NFKB1, NFKB2, NFKBIA, NFKBIB, NFYA, NFYB, NFYC, NKX1-2, NKX2-1, NKX2-3, NKX2-5, NKX3-1, NKX3-2, NKX6-1, NOC2L, NOLC1, NONO, NOSTRIN, NOTCH1, NOTCH2, NOTCH3, NOTCH4, NPM1, NR2C1, NRF1, NRIP1, NSD1, NUPR1, OLIG2, ONECUT1, ONECUT2, OTX2, OVOL1, PA2G4, PAX2, PAX3, PAX4, PAX6, PAX7, PBX1, PBX2, PCGF2, PDLIM1, PDX1, PFDN5, PHB2, PHF1, PHF12, PIAS1, PIAS2, PITX2, PKNOX1, PKNOX2, PLAG1, PLAGL1, PLAGL2, PML, POU2F1, POU2F2, POU3F2, POU4F1, POU4F3, POU5F1, PPARGC1A, PPARGC1B, PPP1R13L, PPRC1, PRDM1, PRDM16, PRDM4, PRDM5, PRDM8, PRRX1, PSMC3IP, PSMD10, PTF1A, PTTG1, PURA, PURB, RAD21, RB1, RBCK1, RBL1, RBM14, RBM39, RBPJ, RCOR1, REL, RELA, REST, RFX1, RFX5, RFXANK, RING1, RRP1B, RUNX1, RUNX2, RUNX3, RUVBL1, RUVBL2, SALL2, SATB1, SATB2, SCML2, SCX, SERTAD1, SF1, SHOX, SIM1, SIM2, SIN3A, SIN3B, SIRT1, SIRT2, SIX1, SIX2, SIX5, SKI, SKIL, SMAD1, SMAD2, SMAD3, SMAD4, SMAD5, SMAD7, SMAD9, SMARCA1, SMARCA2, SMARCA4, SMARCA5, SMARCB1, SMARCC2, SMARCD1, SMARCD3, SMARCE1, SMYD1, SNAI1, SNAI2, SNW1, SOAT1, SOX1, SOX10, SOX11, SOX17, SOX2, SOX3, SOX4, SOX6, SOX7, SOX9, SP1, SP100, SP110, SP2, SP3, SP4, SP6, SPDEF, SPI1, SPZ1, SQSTM1, SRA1, SREBF1, SREBF2, SRF, SRSF2, SRY, SS18, SSRP1, STAT1, STAT2, STAT3, STAT4, STAT5A, STAT5B, STAT6, SUB1, SUPT16H, TADA3, TAF1, TAF1C, TAF4, TAF4B, TAF6, TAL1, TAX1BP3, TBP, TBX1, TBX2, TBX5, TBXT, TCF12, TCF20, TCF21, TCF3, TCF4, TCF7L2, TEAD1, TEAD2, TEAD3, TEAD4, TFAP2A, TFAP2B, TFAP2C, TFAP2D, TFAP4, TFCP2, TFDP1, TFE3, TFEB, TGFB1I1, THRAP3, TLE1, TLX1, TP53, TP63, TP73, TRIM24, TRIM25, TRIM28, TRIM29, TRIM33, TRPS1, TRRAP, TSC22D1, TSC22D3, TSG101, TSHZ3, TWIST1, TWIST2, UBE2K, UBE2V1, USF1, USF2, UXT, VDR, VHL, WBP2, WDR5, WT1, WWC1, WWTR1, XBP1, XPC, YAP1, YBX1, YBX3, YY1, YY2, ZBED2, ZBED6, ZBTB16, ZBTB17, ZBTB20, ZBTB33, ZBTB48, ZBTB49, ZBTB5, ZBTB7A, ZBTB7B, ZBTB7C, ZEB1, ZEB2, ZFHX3, ZFP36, ZFP36L2, ZFP57, ZFP90, ZFP91, ZFPM1, ZFPM2, ZMIZ1, ZMIZ2, ZMYND8, ZNF100, ZNF148, ZNF217, ZNF219, ZNF254, ZNF277, ZNF382, ZNF395, ZNF429, ZNF43, ZNF431, ZNF687, ZNF746, ZNF85, ZNF91, ZSCAN1, ZUP1

Column: 41467_2024_47985_MOESM13_ESM.xlsx-Fig_7-Unnamed_50
Genes (15): ACVR2B, CAMK2D, CDC42BPA, CSNK1D, CSNK1E, CSNK2A1, DAPK1, MAP2K6, MAP2K7, MET, NEK11, PIM1, PRKACB, PRKG1, RPS6KB1

Column: 41467_2024_47985_MOESM13_ESM.xlsx-Fig_7-Unnamed_53
Genes (15): CAMK2D, CLK1, CSNK1E, CSNK2A1, CSNK2A2, HIPK1, MAPK13, NEK11, NEK2, PAK3, PDK2, PRKCH, ROCK2, STK11, TLK2
